Paper: PMC8497824 (part 2 of 4)
Source: Rummagene, which extracts columns of genes from supplementary tables. Genes are given as human symbols even where the study used another organism, and not in the table's order.

Column: Table_4.xlsx-Stage_4_EOMES_vs_Ctrl-Unnamed_1
Caption: vs. 1564 and 2763 vs. 1238 genes, respectively ( Figure 3B , left panel; **Supplementary Table 4**)  Click here for additional data file
Genes (2461): AARS1, ABAT, ABCB1, ABHD10, ABHD13, ABHD15, ABHD17A, ABHD17B, ABHD2, ABHD4, ABI2, ABLIM1, ACAA1, ACAA2, ACAT2, ACD, ACKR2, ACOT8, ACP5, ACP6, ACSL5, ACTA2, ACTB, ACTG1, ACTL6A, ACTN1, ACVR1, ACVR1B, ACY3, ADA, ADA2, ADAM19, ADAM28, ADAM8, ADAP1, ADCK2, ADCY3, ADD3, ADGRG3, ADGRL2, ADSL, AFAP1L2, AFDN, AFF3, AFG2A, AFMID, AFTPH, AGBL5, AGFG2, AGO4, AHCY, AHCYL1, AHI1, AHNAK, AHRR, AIF1, AIG1, AK2, AK4, AK5, AKAP13, AKAP7, AKAP8L, AKNA, AKR1B1, ALDH3B1, ALDOA, ALDOC, ALG12, ALG2, ALG8, ALKBH5, ALMS1, ALOX5AP, ALYREF, AMACR, AMPD2, AMPD3, ANKH, ANKRD13C, ANKRD13D, ANKRD28, ANKRD33B, ANKRD52, ANLN, ANO10, ANP32A, ANP32B, ANP32E, ANTXR2, ANXA11, ANXA7, ANXA9, AOAH, AP1S2, AP3M2, AP5Z1, APEH, APEX2, APOBEC3C, APOBEC3D, APOBEC3G, APOBEC3H, APOBR, APP, APPBP2, ARAP2, ARCN1, AREG, ARF3, ARFGAP3, ARGLU1, ARHGAP11A, ARHGAP15, ARHGAP19, ARHGAP21, ARHGAP25, ARHGAP31, ARHGAP35, ARHGAP5, ARHGEF1, ARHGEF12, ARHGEF3, ARHGEF39, ARID5A, ARID5B, ARK2C, ARL4C, ARL6IP1, ARL6IP5, ARMC1, ARMCX3, ARPC2, ARPC5L, ARRB1, ARRB2, ARRDC2, ARSG, ASB2, ASB6, ASF1B, ASPH, ASPM, ASXL1, ASXL2, ATAD2, ATAD5, ATG10, ATG13, ATIC, ATL3, ATP10D, ATP11A, ATP11C, ATP1A1, ATP2B1, ATP2B4, ATP5F1B, ATP5MC1, ATP5MC3, ATP5ME, ATP5MF, ATP5MJ, ATP5PB, ATP6AP1, ATP6V0A1, ATP6V1E1, ATP6V1E2, ATP6V1G1, ATP8B4, AUNIP, AURKA, AURKB, AUTS2, AVEN, AXIN2, AZIN2, B3GALT2, B3GALT6, B3GLCT, B3GNT2, B3GNT7, B3GNT8, B4GALNT1, B4GALT2, B4GALT5, B4GAT1, BACH2, BAHD1, BAIAP3, BANF1, BANP, BARD1, BASP1, BBC3, BCAS3, BCAT1, BCCIP, BCL10, BCL11B, BCL2A1, BCL2L11, BCL2L12, BCL6, BCORL1, BEX2, BEX5, BICRAL, BIRC3, BIRC5, BLM, BLOC1S4, BLOC1S6, BMAL1, BMF, BMPR2, BNC2, BNIP3L, BOLA3, BORCS6, BRCA1, BRCA2, BRF2, BRI3, BRI3BP, BRIP1, BSPRY, BTBD10, BTBD9, BTG2, BUB1, BUB1B, BUB3, BYSL, BZW2, C11orf21, C11orf68, C12orf75, C18orf54, C1R, C1orf159, C1orf198, C1orf216, C21orf58, C3, C3AR1, C4orf46, C8orf82, C9orf78, CACNA2D4, CADM1, CALHM1, CALM1, CALM2, CALM3, CAMK4, CAMKMT, CAPN10, CAPN12, CAPZB, CARD19, CARD8, CARMIL1, CARS1, CASK, CASP8AP2, CASS4, CBLB, CBR4, CBX1, CBX3, CBX4, CBX5, CBX7, CCAR1, CCDC122, CCDC138, CCDC15, CCDC152, CCDC18, CCDC34, CCDC69, CCDC74A, CCDC88C, CCDC92, CCL1, CCL3L3, CCL5, CCNA2, CCNB1, CCNB2, CCND3, CCNE1, CCNE2, CCNF, CCNG2, CCNJL, CCPG1, CCR1, CCR2, CCR3, CCR7, CCT2, CCT3, CCT5, CCT8, CD109, CD151, CD160, CD2, CD200R1, CD244, CD247, CD2AP, CD300A, CD300C, CD37, CD38, CD3D, CD40LG, CD47, CD48, CD52, CD55, CD59, CD69, CD7, CD79A, CD81, CD84, CD8A, CD9, CD93, CD96, CD99, CDAN1, CDC14A, CDC20, CDC25A, CDC25B, CDC25C, CDC34, CDC42BPA, CDC42SE2, CDC45, CDC6, CDCA2, CDCA3, CDCA5, CDCA7L, CDCA8, CDCP1, CDHR1, CDK1, CDK2, CDK4, CDK5R1, CDKAL1, CDKN1A, CDKN1B, CDKN2B, CDKN2D, CDKN3, CDR2, CDT1, CDV3, CEBPD, CEMIP2, CENPA, CENPE, CENPF, CENPH, CENPI, CENPK, CENPM, CENPN, CENPO, CENPU, CENPV, CENPW, CEP120, CEP126, CEP152, CEP41, CEP43, CEP55, CEP57L1, CEP68, CEP70, CEP72, CEP95, CERCAM, CERK, CERS4, CERS6, CETN3, CFH, CFL1, CFL2, CFLAR, CHAF1A, CHAF1B, CHCHD10, CHCHD2, CHEK1, CHEK2, CHID1, CHKA, CHLSN, CHMP4A, CHMP5, CHMP7, CHN2, CHPF, CHPT1, CHST11, CHTF18, CHURC1, CIAO2A, CIB2, CIDEB, CIITA, CIMAP2, CIP2A, CIPC, CISH, CIT, CKAP2, CKAP2L, CKAP5, CKLF, CKS1B, CKS2, CLCN7, CLDND2, CLIC3, CLIC4, CLIP2, CLIP4, CLK1, CLK4, CLN5, CLPB, CLSPN, CMC1, CMKLR1, CMSS1, CMTM3, CNNM2, CNNM3, CNOT11, CNR2, CNST, COA4, COG3, COL6A1, COLGALT1, COLGALT2, COPG2, COQ3, CORO1B, COTL1, COX5B, COX6A2, COX6C, COX7B, COXFA4L3, CPAP, CPD, CPEB2, CPNE7, CPNE8, CPSF3, CPSF6, CPVL, CRBN, CREB3L3, CREBL2, CREBRF, CRELD1, CRIM1, CRTAP, CRTC3, CRY1, CRYBG3, CRYL1, CSE1L, CSF1, CSF2RB, CSNK1G3, CSRNP1, CST7, CSTB, CSTF2, CSTPP1, CTBP2, CTDNEP1, CTDSP2, CTIF, CTNNAL1, CTNNBIP1, CTPS1, CTSB, CTSD, CTSF, CTSH, CTSS, CTSW, CUEDC1, CUL1, CWC15, CWC27, CX3CR1, CXCR1, CXCR2, CXCR3, CXCR4, CYBA, CYBB, CYFIP1, CYLD, CYP1B1, CYRIA, CYRIB, CYSLTR2, CYSTM1, CYTH1, CYTH3, CYTH4, CYTL1, CZIB, DAAM1, DAB2, DAG1, DARS1, DAZAP1, DBF4, DBN1, DBNL, DCAF7, DCBLD1, DCLRE1B, DCXR, DDAH2, DDHD1, DDIAS, DDIT4, DDIT4L, DDT, DDX11, DDX17, DDX39A, DDX60, DECR1, DEDD2, DEK, DENND1C, DENND3, DENND4A, DENND4C, DENND5A, DENND6B, DEPDC1, DEPDC1B, DEXI, DFFB, DGKA, DGKH, DHFR, DHRS12, DHRS3, DHRS7B, DHX15, DHX57, DIAPH2, DIAPH3, DKC1, DLGAP4, DLGAP5, DLL1, DMC1, DMTN, DNA2, DNAAF2, DNAJA3, DNAJB11, DNAJB5, DNAJB6, DNAJB9, DNAJC1, DNMT1, DNMT3B, DNPH1, DOCK11, DOK2, DOK3, DONSON, DPF3, DPH5, DPP9, DPYSL2, DRAM2, DRAXIN, DRC11, DRC2, DSCC1, DSN1, DSTN, DSTYK, DTD2, DTL, DTYMK, DUSP1, DUSP14, DUSP16, DUSP22, DUSP3, DUSP5, DUT, DYNC2I2, DYNLRB1, DYNLT2B, DYRK2, DYSF, DZIP3, E2F1, E2F2, E2F3, E2F7, EBNA1BP2, EBP, ECHDC1, ECI2, ECSIT, ECT2, EDEM1, EEF1B2, EEF1D, EEF2K, EEIG1, EFHD2, EGLN3, EGR1, EGR2, EGR3, EHD1, EHD4, EHMT2, EIF2AK2, ELF1, ELF4, ELK3, ELL2, ELOVL1, EMB, EMC2, EME1, EMID1, EML2, EML4, ENDOD1, ENO1, ENO2, ENOSF1, ENPEP, ENPP1, ENTPD1, EOGT, EOMES, EP300, EPAS1, EPB41, EPB41L2, EPC1, EPG5, EPS15, EPS8, EPSTI1, ERAP1, ERCC5, ERCC6L, ERGIC1, ERH, ERLIN2, ERN1, ESCO2, ESPL1, ESRRA, ESYT2, ETFRF1, ETV1, ETV6, EVI2A, EVI2B, EWSR1, EXO1, EXOC2, EXOC6B, EXOSC2, EXOSC5, EXOSC9, EYA3, EZH2, F2R, F2RL3, FABP5, FADS1, FAF2, FAM111A, FAM111B, FAM120A, FAM124B, FAM131A, FAM133B, FAM135A, FAM162A, FAM167A, FAM171B, FAM204A, FAM216A, FAM222B, FAM3C, FAM50A, FAM53B, FAM78A, FAM89B, FANCB, FANCD2, FANCG, FANCI, FAR1, FARP1, FAS, FBL, FBLN5, FBN1, FBP1, FBRS, FBXL16, FBXL17, FBXO30, FBXO32, FBXO34, FBXO4, FBXO48, FBXO5, FCER1G, FCGBP, FCGR2A, FCGR2B, FCGR2C, FCGR3A, FCHO2, FCHSD2, FCMR, FDPS, FDXR, FEN1, FERMT2, FGD4, FGFR1, FGL2, FGR, FH, FHIT, FHL1, FICD, FIGNL1, FIRRM, FKBP11, FKBP1A, FKBP3, FKBP5, FLCN, FLNA, FLNB, FN1, FNBP1, FNIP2, FOSL2, FOXB1, FOXM1, FOXO1, FOXO3, FOXP1, FOXRED2, FRY, FTL, FUBP1, FUCA1, FURIN, FUS, FUT8, FYCO1, G2E3, G3BP1, G6PC3, GAB1, GAB3, GABPB1, GABPB2, GAK, GALNT11, GANAB, GAPDH, GAPT, GAR1, GAS2L3, GAS7, GATA3, GATB, GBE1, GBP1, GBP2, GBP4, GCC1, GCH1, GCLC, GCLM, GCNT4, GDAP2, GDF15, GEM, GEN1, GGH, GGPS1, GIMAP1, GIMAP2, GIMAP5, GIMAP6, GIMAP8, GINM1, GINS1, GINS2, GINS3, GINS4, GIPC1, GK5, GKAP1, GLA, GLCCI1, GLIPR1, GLMP, GLO1, GLS, GMDS, GMNN, GMPR, GMPS, GNA12, GNAI2, GNAQ, GNB5, GNG2, GNG5, GNGT2, GNLY, GNPAT, GNPDA1, GOLIM4, GPAA1, GPAT3, GPATCH2, GPI, GPR137B, GPR68, GPR82, GPSM2, GPT2, GPX1, GPX7, GRAMD1A, GRAMD1B, GRAP, GRB10, GRINA, GRK3, GSN, GSR, GSS, GSTA4, GSTCD, GSTP1, GSTZ1, GTF2H3, GTF3A, GTPBP8, GTSE1, GUCY1A1, GUSB, GYG1, GYPC, GZMA, GZMB, GZMH, H1-0, H1-2, H1-3, H1-5, H2AC11, H2AC14, H2AC20, H2AC21, H2AC25, H2AC6, H2AJ, H2AX, H2AZ1, H2AZ2, H2BC21, H3-3B, H4C3, HADH, HADHA, HAUS6, HAUS8, HBP1, HCST, HDAC10, HDAC3, HDAC5, HDAC8, HDGF, HDHD3, HDLBP, HECA, HECTD4, HELLS, HEMGN, HERC6, HERPUD1, HES6, HGSNAT, HHEX, HIC1, HIKESHI, HILPDA, HINT2, HIP1, HIRIP3, HIVEP2, HIVEP3, HJURP, HLA-DMA, HLA-DMB, HLA-DPA1, HLA-DPB1, HLA-DQA1, HLA-DQB1, HLA-DRA, HLTF, HMBS, HMCES, HMG20A, HMGA1, HMGB1, HMGB2, HMGB3, HMGN1, HMGXB4, HMMR, HMOX2, HNRNPA1, HNRNPA1L3, HNRNPA2B1, HNRNPAB, HNRNPC, HNRNPD, HNRNPDL, HNRNPM, HNRNPR, HOXA10, HOXA3, HOXA5, HOXA7, HOXA9, HOXB2, HOXB3, HOXB4, HOXB5, HPS1, HS1BP3, HS3ST3B1, HSD17B10, HSD3B7, HSP90AB1, HSPA1A, HSPB1, HSPD1, HSPE1, HTATSF1, HTRA2, HVCN1, HYCC1, IARS1, ICAM2, ICOS, ID2, ID3, IDH2, IDS, IER3, IER5, IFI16, IFI27, IFIH1, IFITM3, IFNG, IFNGR1, IFNL1, IFT25, IFTAP, IGF2BP2, IGFBP2, IGFBP7, IGFLR1, IKZF1, IKZF2, IKZF3, IL10RA, IL12RB2, IL15RA, IL16, IL17D, IL17RA, IL18, IL18R1, IL18RAP, IL21R, IL27RA, IL2RA, IL2RB, IL32, IL4I1, IL4R, IL7R, ILF2, ILF3, ILKAP, IMMP1L, IMPDH1, IMPDH2, INAFM2, INCENP, INF2, INIP, INPP4A, INPP5F, INPP5K, INTS2, INTS7, IP6K1, IPCEF1, IPO5, IPO9, IQGAP3, IQSEC1, IRAK3, IRF2BP2, IRF5, IRF7, ISCU, ISG15, ISG20, ISG20L2, ISOC1, ITGA2, ITGA5, ITGA6, ITGAD, ITGAL, ITGAM, ITGAV, ITGAX, ITGB1, ITGB2, ITGB3BP, ITGB5, ITM2B, ITPKB, ITPR1, ITPR2, JADE2, JAK1, JAK2, JAML, JHY, JPT1, JTB, JUN, JUNB, KANK1, KCNA3, KCNJ11, KCTD1, KCTD11, KCTD12, KCTD3, KCTD7, KDM2A, KDM4B, KDM6B, KDM7A, KDSR, KHDRBS1, KHSRP, KIAA1328, KIF11, KIF14, KIF15, KIF18A, KIF18B, KIF1C, KIF20A, KIF20B, KIF21A, KIF21B, KIF22, KIF23, KIF2A, KIF2C, KIF4A, KIFC1, KIFC3, KIR2DL1, KIR2DL4, KIR3DL1, KIT, KLC1, KLF12, KLF2, KLF5, KLF6, KLHDC4, KLHDC7B, KLHL2, KLHL21, KLHL36, KLHL6, KLRB1, KLRC1, KLRC2, KLRD1, KLRF2, KLRG1, KNL1, KNSTRN, KNTC1, KPNA2, KRAS, KRT81, KSR1, KYAT1, LACC1, LACTB, LAIR2, LAPTM4B, LARP1, LATS2, LAX1, LBH, LBR, LCK, LDB2, LDHA, LDHB, LEPROT, LEPROTL1, LGALS1, LGALS2, LGALS3, LIG1, LIG3, LILRA2, LIM2, LIMD2, LIMK1, LIN28B, LMBR1L, LMNB1, LMNB2, LMO4, LMO7, LMTK1, LPAR3, LPAR5, LPGAT1, LPIN1, LPXN, LRBA, LRFN3, LRIG1, LRP10, LRP12, LRR1, LRRC37B, LRRC8D, LRRCC1, LRRN3, LSM11, LSM3, LSM4, LSM5, LSR, LST1, LTA, LTA4H, LTB, LTB4R, LYAR, LYL1, LYRM4, LYRM7, LYSMD2, LYZ, LZIC, MACC1, MACROH2A1, MAD2L1, MAD2L2, MAF, MAFG, MAGOH, MAGOHB, MAL, MALT1, MAP1LC3A, MAP2K6, MAP3K3, MAP3K5, MAP3K8, MAP4, MAP4K1, MAP4K5, MAP7, MAPK1, MAPK12, MAPK13, MAPKAPK3, MAPRE2, MARCHF2, MARCHF3, MARCKS, MARCKSL1, MARF1, MATK, MB, MB21D2, MBD4, MBD6, MBNL1, MBOAT2, MBP, MCF2L, MCL1, MCM10, MCM2, MCM3, MCM4, MCM5, MCM6, MCM7, MCM8, MCM9, MCTP2, MCTS1, MDH1, MDH2, MEAF6, MECOM, MED12, MED22, MEF2C, MEIS1, MELK, METRNL, METTL9, MFNG, MFSD1, MFSD12, MGAM, MGAT1, MGAT3, MGAT4A, MGAT4B, MGRN1, MIB2, MICB, MIDEAS, MIMS2, MIS18A, MIX23, MKI67, MLC1, MLEC, MLLT6, MLXIP, MMAB, MMP25, MMRN1, MNAT1, MND1, MNT, MOB1B, MOB3A, MOB4, MON1A, MOSPD3, MPEG1, MPHOSPH6, MPIG6B, MPP1, MPZL2, MPZL3, MRE11, MRPL12, MRPL13, MRPL15, MRPL16, MRPL21, MRPL3, MRPL34, MRPL35, MRPL40, MRPL48, MRPL51, MRPS27, MSANTD3, MSH3, MSH6, MSRA, MSRB1, MT-CO1, MT-ND5, MT-ND6, MT1F, MTF2, MTFR2, MTHFD1, MTHFD1L, MTHFD2, MTMR10, MTO1, MTR, MTRES1, MTREX, MVP, MXD3, MXD4, MXRA7, MYBL1, MYBL2, MYCBP, MYL12A, MYL6B, MYLIP, MYO1D, MYO1E, MYO1F, MYO1G, MYO6, MYO9B, MYORG, MZB1, N4BP1, NAA15, NAA38, NAALADL1, NAB2, NACC2, NAGA, NAGPA, NAP1L1, NASP, NBL1, NBPF19, NCALD, NCAPD2, NCAPD3, NCAPG, NCAPG2, NCAPH, NCBP1, NCF4, NCK1, NCK2, NCKIPSD, NCOA7, NCR3LG1, NDC1, NDC80, NDEL1, NDRG2, NDST1, NDUFA12, NDUFA13, NDUFA2, NDUFAF2, NDUFAF6, NDUFB11, NDUFB2, NDUFB9, NDUFC2, NDUFS3, NDUFS6, NDUFS7, NDUFS8, NEB, NECAB3, NECTIN2, NEDD4L, NEFH, NEIL3, NEK2, NELFCD, NELFE, NEMP1, NENF, NEO1, NET1, NEU1, NEU3, NEXN, NF1, NFATC1, NFATC2, NFE2L3, NFKB2, NFKBIA, NFKBIE, NFYB, NHP2, NIN, NINJ1, NINJ2, NIPA1, NIPAL2, NIPSNAP1, NKAP, NKG7, NKX2-3, NLK, NLRC3, NLRC5, NLRP1, NLRP3, NLRX1, NME1, NMT2, NMUR1, NOD2, NONO, NOP56, NOP58, NOTCH1, NOTCH2, NPC1, NPC2, NPM3, NR1D1, NR1D2, NR1H3, NR3C1, NR4A2, NREP, NRM, NSD2, NSFL1C, NSUN3, NTHL1, NUAK2, NUCB2, NUCKS1, NUCLEOLIN, NUDT16L1, NUDT3, NUF2, NUP205, NUP210, NUP50, NUP88, NUSAP1, OAS2, OAZ1, OAZ2, ODF2, OGFOD3, OGFRL1, OIP5, OPHN1, ORAI2, ORC1, ORC6, OSBPL2, OST4, OSTM1, OTUD1, OTUD5, OTULIN, P2RX4, P2RX7, P2RY10, P2RY11, P2RY14, P2RY8, P3H4, P4HA1, PACSIN1, PACSIN2, PAFAH1B2, PAG1, PAICS, PAK1, PAK6, PAM, PAN3, PAQR4, PAQR8, PARP15, PARP3, PARPBP, PARS2, PARVG, PBK, PBX1, PBXIP1, PCBP1, PCBP4, PCDH9, PCGF2, PCLAF, PCMTD1, PCNA, PCSK5, PCTP, PDAP1, PDCD4, PDE3B, PDE4A, PDE4B, PDE7B, PDE9A, PDHA1, PDIA3, PDIA5, PDIA6, PDK3, PDK4, PDLIM1, PDS5B, PDSS1, PDXK, PEAK1, PEAK3, PECAM1, PECR, PEDS1, PEG10, PELP1, PER1, PER3, PEX39, PFKFB3, PFKL, PGK1, PGM1, PGM2L1, PGPEP1, PHB1, PHB2, PHF19, PHF20, PHLDA3, PI4K2A, PI4K2B, PI4KB, PICALM, PIEZO1, PIGS, PIGU, PIK3CA, PIK3IP1, PIK3R3, PIM2, PIM3, PIMREG, PINK1, PIP4K2A, PIP5K1C, PITHD1, PITPNC1, PKIA, PKM, PKMYT1, PKP4, PLA2G2C, PLAUR, PLCB1, PLCB2, PLEKHD1, PLEKHF2, PLEKHG3, PLEKHM1, PLEKHO1, PLIN2, PLK1, PLOD3, PLP2, PLPP5, PLXDC2, PLXNA3, PLXNB2, PLXND1, PM20D2, PNMA1, PNN, PNRC1, POC1A, POGK, POGLUT3, POLA1, POLA2, POLD3, POLE, POLE2, POLR2C, POM121, POMGNT2, POMP, POMT1, PON2, POU2F1, POU2F2, PPA1, PPARA, PPCDC, PPDPF, PPFIBP1, PPFIBP2, PPIA, PPIH, PPM1D, PPM1G, PPM1K, PPM1N, PPP1CC, PPP1R15A, PPP1R16B, PPP1R2, PPP1R35, PPP1R7, PPP1R9A, PPP2CB, PPP2R1B, PPP2R2B, PPP2R3B, PPP2R5A, PPP2R5C, PPP3R1, PPT1, PRAG1, PRC1, PRDM1, PRDX1, PRDX2, PRDX3, PRDX4, PRDX6, PREX1, PRF1, PRIM1, PRIMPOL, PRKAR2A, PRKCA, PRKCQ, PRMT7, PRPF38A, PRPF6, PRR11, PRR5L, PRRC2B, PRSS16, PRSS2, PRXL2B, PRXL2C, PSAT1, PSIP1, PSMA1, PSMA4, PSMA5, PSMA7, PSMB2, PSMB6, PSMB8, PSMB9, PSMC3, PSMC3IP, PSMD1, PSMD14, PSME1, PSME4, PSRC1, PSTPIP1, PSTPIP2, PTAFR, PTBP1, PTGDR, PTGER4, PTGES3, PTGFRN, PTGIS, PTMA, PTMS, PTPN12, PTPN23, PTPRK, PTPRN2, PTTG1, PUS7L, PXYLP1, PYHIN1, QSER1, RAB11FIP1, RAB15, RAB1B, RAB29, RAB31, RAB37, RAB38, RAB3IP, RAB6B, RAB8A, RAB8B, RABEP2, RABEPK, RABGAP1L, RACGAP1, RAD21, RAD51, RAD51AP1, RAD51C, RAD52, RALB, RALGAPA2, RAN, RANBP1, RANBP10, RANBP9, RAP1GAP2, RAP2A, RAP2B, RAPGEF1, RAPGEF2, RAPGEF6, RARA, RARG, RASA1, RASA3, RASSF2, RASSF5, RBBP7, RBBP8, RBL1, RBL2, RBM18, RBM28, RBM38, RBM47, RBMS1, RBMX, RCAN3, RCBTB2, RCC1, RCSD1, REC8, RELB, RELL1, REPIN1, REPS1, RER1, RERE, RESF1, REV3L, RFC3, RFC4, RFC5, RFLNB, RFTN1, RFWD3, RFXAP, RGS1, RGS10, RGS14, RGS18, RGS2, RGS9, RHOB, RHOBTB3, RHOC, RHOU, RIC8B, RILPL2, RIN3, RINL, RIOX2, RIPK3, RIPOR1, RIPOR2, RMDN1, RMDN3, RMI2, RMND1, RMND5A, RMND5B, RNASE2, RNASE6, RNASEH2A, RNASEH2B, RNASEH2C, RNF111, RNF125, RNF144A, RNF145, RNF157, RNF166, RNF26, RNF32, RNF44, RNF8, ROBO3, ROMO1, RORA, RORB, RPA3, RPAP1, RPE, RPIA, RPL10A, RPL3, RPL35, RPL36AL, RPL39L, RPL8, RPLP0, RPS27, RPS28, RPS6KA3, RPS6KA5, RPSA, RRAD, RRAGA, RRAGC, RRAS2, RRBP1, RREB1, RRM1, RRM2, RSAD2, RSBN1, RSRC2, RTF1, RTP4, RTTN, RUBCN, RUNX1, RUNX3, RUVBL1, RUVBL2, RWDD2B, RXRA, S100A8, S100A9, S100B, S100Z, S1PR1, SAAL1, SACK1D, SAE1, SAMD14, SAMD3, SAMD9L, SAMSN1, SAPCD2, SAR1A, SARAF, SASS6, SAT1, SBK1, SCAMP4, SCARB1, SCD, SCD5, SCO2, SCRIB, SCRN1, SCX, SDCBP, SDF2, SDF4, SEC24A, SEC24C, SEC62, SELENOS, SELL, SEMA4D, SENP3, SENP6, SENP7, SEPHS1, SEPTIN11, SERBP1, SERINC1, SERPINB9, SERPINH1, SESN1, SESN3, SESTD1, SETD3, SFPQ, SFR1, SFXN1, SFXN2, SFXN4, SGK1, SGO1, SGO2, SGPL1, SGSH, SGTB, SH2B3, SH2D1A, SH3BP5, SH3KBP1, SH3PXD2A, SH3TC1, SHCBP1, SHFL, SHISA4, SHISA5, SHLD1, SHMT1, SHMT2, SIGLEC10, SIGLEC7, SIRPG, SIRT1, SIT1, SIVA1, SIX4, SKA1, SKA2, SKA3, SKAP2, SKIL, SKP1, SKP2, SLA, SLAMF1, SLAMF6, SLAMF7, SLAMF8, SLC12A5, SLC12A8, SLC15A4, SLC16A1, SLC16A10, SLC16A6, SLC19A1, SLC1A5, SLC23A2, SLC24A3, SLC25A19, SLC25A3, SLC25A37, SLC25A43, SLC25A5, SLC25A53, SLC26A11, SLC26A2, SLC2A1, SLC2A11, SLC31A1, SLC31A2, SLC33A1, SLC35A5, SLC35D2, SLC35E1, SLC38A1, SLC43A2, SLC43A3, SLC44A1, SLC44A2, SLC45A4, SLC4A10, SLC4A4, SLC61A1, SLC66A2, SLC6A6, SLC7A1, SLC7A6, SLC7A7, SLCO3A1, SLK, SMAD3, SMAD6, SMAD7, SMAGP, SMAP2, SMARCAD1, SMARCC1, SMC1A, SMC2, SMC3, SMC4, SMG6, SMIM10, SMIM10L2A, SMIM14, SMIM19, SMIM3, SNAI3, SNAPC2, SNCA, SNRNP200, SNRNP25, SNRNP48, SNRPA, SNRPA1, SNRPB, SNRPC, SNRPD1, SNRPD2, SNRPE, SNRPF, SNX33, SNX4, SNX5, SNX8, SNX9, SOCS2, SOCS3, SOS1, SOX13, SOX4, SP140, SPACA9, SPAG5, SPART, SPATA13, SPATS2, SPC24, SPC25, SPDL1, SPIN4, SPINT2, SPIRE1, SPN, SPNS3, SPRY1, SPSB1, SPTBN1, SQSTM1, SRD5A3, SRGAP3, SRRM1, SRSF1, SRSF10, SRSF2, SRSF3, SRSF6, SRSF7, SRSF8, SSB, SSBP2, SSBP4, SSH1, SSH2, SSH3, SSR3, SSRP1, SSU72, SSX2IP, ST3GAL1, ST3GAL2, ST6GAL1, ST8SIA6, STAT1, STAT4, STAT5A, STAT6, STIL, STIMATE, STK10, STK17B, STK24, STK39, STK4, STMN1, STN1, STOM, STOML1, STOML2, STS, STX17, STX3, STX4, STXBP3, STYK1, SUB1, SUCLG1, SUCLG2, SUCNR1, SULT1B1, SUPT3H, SUPV3L1, SUV39H1, SVIL, SWAP70, SWT1, SYCP2, SYK, SYNE2, SYNJ2, SYTL2, TAB2, TACC3, TADA2A, TADA2B, TAF4B, TAGAP, TAGLN2, TARS1, TARS2, TARS3, TASL, TBC1D14, TBCC, TBL1X, TBX21, TBXAS1, TCERG1, TCF19, TCF4, TCF7L2, TCP1, TCP11L1, TCTA, TCTN2, TDG, TECPR2, TEDC2, TESK1, TESPA1, TFDP1, TFDP2, TGFBI, TGFBR1, TGFBR2, TGFBR3, TGIF1, TGM2, THADA, THAP11, THAP7, THBS1, THEM4, THEMIS, THEMIS2, THRA, THUMPD2, TIAM1, TIAM2, TICRR, TIE1, TIGD3, TIGIT, TIMELESS, TIMM10, TIMM17B, TIMM8B, TIMP2, TIPARP, TIPE1, TIPIN, TJP3, TK1, TK2, TLCD2, TLE3, TLE4, TMA16, TMCC3, TMED5, TMEM106B, TMEM106C, TMEM109, TMEM116, TMEM127, TMEM140, TMEM141, TMEM147, TMEM14A, TMEM14C, TMEM150A, TMEM161A, TMEM171, TMEM181, TMEM200A, TMEM204, TMEM214, TMEM220, TMEM234, TMEM237, TMEM243, TMEM248, TMEM256, TMEM273, TMEM41A, TMEM64, TMEM71, TMEM87A, TMEM94, TMEM97, TMIGD2, TMOD2, TMPO, TMSB10, TMT1A, TMX1, TNF, TNFRSF10B, TNFRSF14, TNFRSF18, TNFRSF1A, TNFRSF4, TNFRSF9, TNFSF11, TNFSF12, TNFSF14, TNIP1, TNK2, TNR, TNS4, TOB2, TOLLIP, TOMM7, TOMM70, TOP2A, TOPBP1, TOR4A, TOX, TP53, TP53I3, TP53INP1, TPD52L2, TPI1, TPM1, TPP1, TPRG1L, TPT1, TPX2, TRA2A, TRA2B, TRABD, TRABD2A, TRAF3, TRAF3IP2, TRAIP, TRAM1, TRAP1, TRAPPC2L, TRIB2, TRIM22, TRIM28, TRIM33, TRIM41, TRIM52, TRIM58, TRIM65, TRIM8, TRIO, TRIP13, TRMT5, TRMU, TROAP, TRPV2, TSC22D1, TSC22D3, TSPAN14, TSPAN15, TSPAN18, TSPAN2, TSPAN3, TSPYL1, TSPYL2, TST, TTC19, TTC31, TTC39C, TTC7B, TTC9, TTK, TTLL5, TTYH3, TUBA1B, TUBA1C, TUBA4A, TUBB, TUBB4B, TUBG1, TXNDC16, TYMP, TYMS, TYROBP, U2SURP, UAP1L1, UBALD1, UBASH3A, UBB, UBE2C, UBE2D1, UBE2D2, UBE2N, UBE2T, UBN1, UBR7, UBXN8, UCHL5, UEVLD, UGCG, UGDH, UHRF1, ULK1, UNC119, UNG, UPP1, UQCR10, UQCRQ, URGCP, UROD, UROS, USF2, USP1, USP12, USP15, USP20, USP32, USP36, USP44, USP9X, VAMP5, VAMP8, VANGL1, VARS2, VAT1, VCAN, VCF2, VCL, VCPIP1, VDR, VGLL4, VNN2, VPS13D, VPS26B, VPS26C, VPS8, VRK1, VRK3, VSIR, VSTM2L, VTI1B, WARS1, WASHC4, WBP2, WDHD1, WDR11, WDR26, WDR44, WDR48, WDR54, WDR76, WEE1, WNK1, WNT11, WSB1, WWC3, XRCC2, XRCC5, YBX1, YEATS4, YIPF5, YPEL2, YPEL3, YPEL5, YWHAE, YWHAQ, ZBED11, ZBTB1, ZBTB16, ZBTB25, ZBTB3, ZBTB38, ZBTB4, ZBTB43, ZBTB46, ZC3H11A, ZC3H12A, ZC4H2, ZCCHC24, ZCCHC7, ZCRB1, ZCWPW1, ZDHHC14, ZDHHC3, ZDHHC9, ZEB2, ZFP3, ZFP36, ZFP36L1, ZFX, ZFYVE1, ZG16B, ZGRF1, ZHX2, ZMAT3, ZMIZ2, ZMYND11, ZMYND8, ZNF107, ZNF267, ZNF276, ZNF35, ZNF350, ZNF367, ZNF438, ZNF486, ZNF514, ZNF518A, ZNF519, ZNF555, ZNF581, ZNF595, ZNF599, ZNF613, ZNF623, ZNF628, ZNF652, ZNF668, ZNF677, ZNF683, ZNF714, ZNF75D, ZNF827, ZNF853, ZNRF2, ZRANB2, ZSCAN18, ZSWIM8, ZWILCH, ZWINT, ZZEF1

Column: Table_4.xlsx-Stage_5_T-BET_vs_Ctrl-Unnamed_1
Caption: vs. 1564 and 2763 vs. 1238 genes, respectively ( Figure 3B , left panel; **Supplementary Table 4**)  Click here for additional data file
Genes (1170): AACS, ABAT, ABLIM1, ACAP2, ACBD5, ACKR2, ACOXL, ACTA2, ACTN1, ACY3, ADA, ADAM10, ADAM19, ADAM28, ADAM8, ADAP1, ADAR, ADGRG1, ADGRG3, ADGRG5, ADRB2, AFAP1L2, AGAP3, AHI1, AHNAK, AIG1, AK4, AK5, AKAP12, AKAP13, AKNA, ALDH3A2, ALDOA, ALDOC, ALG13, ALKAL2, ALKBH4, ALKBH7, AMPD3, ANKDD1A, ANKEF1, ANKRD11, ANP32B, ANXA1, ANXA11, ANXA4, APBB1IP, APBB2, APLP2, APOBEC3D, APOBEC3G, APOBEC3H, APOL4, ARAP3, ARF3, ARHGAP12, ARHGAP17, ARHGAP25, ARHGAP31, ARHGEF12, ARHGEF2, ARHGEF3, ARHGEF6, ARHGEF9, ARK2C, ARL4C, ARL6IP5, ARPC1B, ARRDC2, ARSD, ASCL2, ASPH, ASXL2, ATAD1, ATP10A, ATP2B1, ATP5MC2, ATP6V1G1, AVEN, AXIN1, AXIN2, B3GALT2, B3GNT7, B4GALNT1, B4GALT2, BAALC, BARD1, BASP1, BAZ1A, BCAT1, BCL11B, BCL2L1, BCL2L11, BCL9L, BCO2, BCORL1, BEX3, BHLHE40, BMF, BMP8B, BNC2, BNIP3, BNIP3L, BRPF3, BSPRY, BTBD3, BTBD9, BTK, BTN3A1, BYSL, C11orf68, C19orf12, C19orf84, C1orf162, C1orf198, CA5B, CADM1, CAMK1, CAMK4, CAMP, CAP1, CAPN2, CAPZB, CARD6, CARMIL1, CARNMT1, CAST, CASZ1, CATSPER1, CBX5, CCDC6, CCL1, CCPG1, CCR1, CCR3, CCR7, CD109, CD14, CD160, CD200R1, CD226, CD247, CD300C, CD300LB, CD38, CD3D, CD52, CD63, CD7, CD74, CD81, CD82, CD84, CD86, CD8A, CD99, CDC20, CDC42BPA, CDC73, CDCP1, CDH17, CDHR1, CDK4, CDK5R1, CDKN2B, CDT1, CDYL, CEACAM1, CEMIP2, CENPH, CENPN, CENPU, CENPV, CEP104, CEP126, CEP170, CEP41, CERK, CFAP36, CHCHD10, CHID1, CHLSN, CHMP5, CHRNA5, CLEC2D, CLEC7A, CLIP1, CLSTN1, CMC1, COA1, COG5, COL6A1, COLGALT2, COPZ2, COQ10B, COQ5, COTL1, COX6A2, CPD, CPNE7, CPT1A, CPVL, CRBN, CREBRF, CRYBG2, CRYBG3, CSF1, CSF2RB, CST3, CSTB, CTNNAL1, CTNND1, CTSH, CTSS, CTSW, CUL1, CX3CR1, CXCR1, CXCR2, CXCR3, CXCR6, CYBB, CYLD, CYP1B1, CYTH1, CYTH3, CYTL1, DAAM1, DAB2, DAPK2, DAPP1, DARS1, DDAH2, DDIT4, DDIT4L, DDX60, DDX60L, DEDD2, DENND10, DENND2D, DENND5A, DENND6B, DGKH, DGKQ, DIAPH1, DIP2A, DISP1, DISP2, DKC1, DLC1, DNAH14, DNAJA1, DOCK11, DOCK5, DOCK7, DOK7, DPF3, DPH5, DPM3, DRAXIN, DTX3L, DUSP16, DUSP22, DUSP3, DYSF, E2F2, E2F7, ECE1, ECI2, EEF1B2, EEIG1, EFEMP2, EFHD2, EFNA5, EGLN3, EGR1, EGR2, EHD1, EIF2AK2, EIF3G, ELAPOR1, ELF1, EML2, EML4, ENC1, ENO1, ENO2, ENPP1, ENTPD1, EOMES, EPAS1, EPG5, EPHA1, EPS15L1, EPS8L2, EPSTI1, ERBB2, ERGIC1, ERICH1, ERO1B, ESYT1, ETFB, EVI2B, EXT1, EYA3, F2R, FABP5, FADS1, FAF1, FAM162A, FAM167A, FAM53B, FARP1, FBN1, FBP1, FBRS, FBRSL1, FBXO32, FBXO34, FCGBP, FCGR2A, FCGR2B, FCGR2C, FCRL3, FEZ1, FGFBP2, FGR, FHIT, FILIP1L, FKBP5, FLNA, FLNB, FMNL1, FN1, FNBP1, FNIP2, FOXO3, FOXP1, FSCN1, FURIN, FUT8, FXYD5, FXYD7, FYB1, GABARAPL1, GADD45A, GALK1, GALNT1, GAPDH, GAPT, GBGT1, GBP4, GCNT4, GDF15, GGA1, GGCT, GLRX2, GM2A, GMDS, GMPR, GNAI1, GNAL, GNG2, GNL1, GNLY, GNPDA1, GOLGA4, GPD1L, GPHN, GPI, GPR132, GPR137B, GPR141, GPR183, GPR68, GPR82, GPX1, GRAMD1B, GRAP2, GRIK4, GRN, GSE1, GSN, GTF3C1, GUCY1A1, GUSB, GZMH, GZMK, H1-4, H2AC6, H2AX, H2AZ1, H2BC12, H6PD, HACL2, HAUS5, HEBP1, HELZ2, HERC1, HERC6, HIKESHI, HILPDA, HLA-DMA, HLA-DMB, HLA-DPA1, HLA-DPB1, HLA-DQA1, HLA-DRA, HLTF, HLX, HMGA2, HMOX2, HOMER2, HOXA10, HOXA5, HOXA7, HOXA9, HOXB2, HOXB3, HOXB4, HOXB5, HOXB6, HPRT1, HS3ST3B1, HSPA1A, HSPD1, ID3, IDS, IER5, IFIH1, IFITM3, IFNG, IFNGR1, IGF2BP2, IGFBP2, IGFLR1, IGSF6, IKZF2, IL10RA, IL12RB2, IL16, IL23A, IL27RA, IL2RA, IL2RB, IL2RG, IL4R, IL7R, ILF2, IMPDH1, IMPDH2, INPP4A, IQGAP2, IRF7, ISYNA1, ITFG1, ITGA2, ITGAD, ITGAL, ITGAX, ITGB7, ITM2B, ITPR2, ITPRIPL2, ITSN2, JAG1, JAG2, JAK1, JAKMIP2, JAML, JUN, JUNB, JUND, KANSL1L, KCNJ11, KCTD12, KDELR1, KDELR2, KDM4B, KDSR, KHSRP, KIAA0040, KIAA0319L, KIAA1671, KIF15, KIF21A, KIF22, KIR2DL1, KIR2DL3, KIR2DS4, KIR3DL1, KIR3DL2, KIT, KLF13, KLF3, KLF6, KLF7, KLHL21, KLRC1, KLRC2, KLRF1, KLRF2, KLRG1, KMT2C, KNOP1, KSR1, LACC1, LACTB, LAIR1, LAIR2, LAPTM4B, LAPTM5, LAT2, LAX1, LBH, LDHA, LDHB, LEF1, LEPROTL1, LGALS2, LGALS3, LGALS9, LGALS9B, LGALS9C, LILRA2, LIMS1, LIN28B, LIPA, LLGL2, LLPH, LMNA, LMNB1, LMTK1, LPAR3, LPAR5, LPXN, LRIG1, LRP12, LRRC4, LRRC57, LRRC61, LRRC8D, LSR, LST1, LTB, LY86, LY9, LYSMD2, LYST, LYZ, MAD2L1, MAD2L2, MAF, MAFF, MAML3, MAN2A2, MAP2K6, MAP3K9, MAP4K1, MAP7, MAPK1, MARCHF2, MARCKS, MB, MB21D2, MBNL1, MBP, MCF2L, MCL1, MCM2, MCM3, MCM3AP, MEAK7, MEF2C, MEIS1, METRNL, MFGE8, MGAM, MGAT4A, MGST2, MIB2, MICAL1, MICAL2, MIDEAS, MIDN, MKNK1, MLC1, MMP25, MNAT1, MOSPD3, MPEG1, MPG, MPI, MPIG6B, MPND, MPZL3, MRPL34, MRPL36, MS4A1, MSH6, MT-ND2, MT-ND3, MT-ND5, MT1F, MTA3, MTCL2, MTHFD1L, MTPN, MTURN, MXRA7, MYL11, MYL12A, MYL12B, MYO1D, MYO6, MYO9B, MYOM2, MZB1, MZT2B, N4BP1, N4BP3, NAA38, NAALADL1, NAB2, NAP1L1, NAV1, NBN, NCALD, NCAM1, NCAPD2, NCF2, NCF4, NCKAP1L, NCOA3, NCOA7, NCOR2, NDC1, NDFIP2, NDST1, NECAB3, NECTIN2, NECTIN3, NEIL1, NEK6, NELFCD, NEO1, NFATC1, NFATC2, NFATC3, NFIC, NFKB2, NHSL2, NIN, NINJ1, NIPAL2, NKX2-3, NLN, NMUR1, NPC1, NPTXR, NR3C1, NREP, NRM, NSMAF, NTAN1, NUCB2, NUGGC, NUTF2, OAS2, OAZ1, OBI1, ODF2, OPN3, ORAI1, OSBPL5, OTULINL, P2RX7, P2RY14, P2RY8, PACSIN1, PACSIN2, PAICS, PAQR6, PARP12, PARP14, PARP15, PARP3, PARP9, PARVB, PAWR, PBX1, PBXIP1, PCGF2, PCID2, PCNT, PCSK5, PDE3B, PDE4D, PDE6G, PDE7A, PDE7B, PDGFA, PDGFD, PDGFRB, PDIA4, PDLIM1, PDLIM2, PDLIM5, PEAK1, PEAK3, PECAM1, PEG10, PFKFB3, PFKL, PGD, PGK1, PGM1, PHACTR2, PHB2, PHF20, PHLDA3, PHLDB1, PHLDB2, PICALM, PIK3R1, PIK3R3, PIK3R5, PIK3R6, PITPNM2, PKM, PLA2G2C, PLAAT3, PLCB1, PLCG2, PLEKHA1, PLEKHG3, PLEKHM2, PLK4, PLP2, PLXDC2, PLXNA4, PLXNB2, PLXNC1, POC5, POLD2, POLQ, POLR2H, POLR3B, POM121, POU2F2, PPIL1, PPM1K, PPM1L, PPM1M, PPP1CC, PPP1R13B, PPP1R9A, PPTC7, PRAG1, PRAM1, PRDX6, PREP, PREX1, PRKAG2, PRKCA, PRKCB, PRKCQ, PRKCSH, PRKX, PRMT2, PROX2, PRPF38B, PRR5L, PRRC2B, PRSS23, PRSS57, PSAT1, PSMD13, PSME4, PSTPIP1, PSTPIP2, PTGER4, PTMA, PTMS, PTOV1, PTPN14, PTPN2, PTPRK, PTPRN2, PXN, PYCARD, PYROXD1, PYROXD2, QKI, QSOX1, QTMAN, RAB11FIP1, RAB11FIP4, RAB31, RAB32, RAB3D, RAB6B, RALGAPA2, RAMP1, RAPGEF1, RAPGEF2, RARA, RARG, RASGEF1B, RASGRP1, RASGRP2, RASSF2, RASSF5, RBM33, RBM38, RBM47, RBPMS2, RCCD1, REEP6, REV3L, RFTN1, RGS1, RGS10, RGS14, RGS19, RHBDF2, RHOB, RIGI, RIN3, RIPOR2, RLF, RMC1, RMDN2, RMI2, RNASE2, RNASE6, RNF144A, RNF149, RNF213, RORA, RORB, RPL10A, RPL15, RPL18, RPL3, RPL32, RPL35, RPL5, RPL7, RPL8, RPLP0, RPS13, RPS16, RPS17, RPS18, RPS2, RPS5, RPS6KA1, RPS6KA2, RPS8, RPSA, RRAGC, RRAS2, RSAD2, RSU1, RTP4, RUBCN, RUFY1, RUNX2, RUNX3, RXRA, S100A11, S100A6, S100A8, S100A9, S100PBP, S1PR5, SAMD9, SAMD9L, SAMHD1, SAMSN1, SARAF, SCAMP2, SCD, SCIMP, SCO2, SCRN2, SCX, SCYL1, SCYL2, SDF2, SDSL, SEC11A, SEC62, SECISBP2L, SEMA4A, SEMA7A, SERPINB6, SERPINH1, SESN1, SESN2, SESN3, SESTD1, SETX, SFI1, SFXN1, SGK3, SGTA, SH2D1B, SH3BGRL, SH3BP5, SH3KBP1, SH3YL1, SHFL, SHISA4, SHISA5, SHMT2, SIGIRR, SIGLEC7, SIPA1L1, SIRPG, SIT1, SIVA1, SIX4, SKAP2, SKP2, SLAMF1, SLAMF7, SLAMF8, SLC12A6, SLC12A7, SLC12A8, SLC15A4, SLC16A10, SLC16A3, SLC1A5, SLC24A3, SLC25A1, SLC25A20, SLC29A1, SLC2A4RG, SLC35D2, SLC35F2, SLC38A12, SLC39A10, SLC43A2, SLC44A1, SLC46A3, SLC4A10, SLC4A4, SLC61A1, SLC66A2, SLC7A1, SLC7A6, SLCO3A1, SLCO4C1, SLX9, SMAD3, SMAD6, SMAP1, SMAP2, SMARCAL1, SMCO4, SMIM10, SMIM24, SMIM3, SMPD3, SNCA, SNRPD2, SNRPN, SNX18, SNX20, SNX9, SOS1, SOX4, SP110, SP140, SPC24, SPCS3, SPEN, SPI1, SPIN4, SPINK2, SPINT2, SPIRE1, SPN, SPON2, SPOP, SPTAN1, SPTLC2, SQSTM1, SRGAP3, SRGN, SRP72, SRSF10, SRSF3, SRSF6, SSBP2, SSBP3, SSBP4, SSRP1, ST3GAL3, ST6GAL1, ST6GALNAC4, ST8SIA6, STAMBPL1, STARD3NL, STARD5, STAT1, STAT2, STAT6, STAU2, STK10, STK39, STRADB, STX3, STYK1, SUPT3H, SWAP70, SYK, SYNE1, SYNE2, SYNGR1, SYTL3, TACC1, TAGAP, TANC2, TASL, TATDN3, TBC1D4, TBX21, TC2N, TCF4, TCF7L2, TCP1, TECPR2, TESPA1, TFAP4, TGFBR2, TGM2, THEM6, THEMIS, THEMIS2, TIAM2, TIFA, TIGIT, TIMP1, TIMP2, TIPE1, TLE1, TLE4, TMBIM1, TMCC3, TMEM106B, TMEM120A, TMEM127, TMEM140, TMEM147, TMEM14C, TMEM164, TMEM171, TMEM181, TMEM204, TMEM258, TMEM43, TMEM71, TMEM97, TMT1A, TNF, TNFRSF11A, TNFRSF14, TNFRSF1B, TNFSF12, TNIK, TNIP1, TOLLIP, TOMM20, TOP1MT, TOR1A, TOX2, TP53I3, TPI1, TRAF4, TRAF5, TRAT1, TRIB2, TRIM22, TRIM28, TRIM4, TRIM8, TRPS1, TSC22D1, TSHZ3, TSPAN15, TSPAN18, TSPAN4, TTC38, TTC7A, TTC9, TTLL7, TUBB, TUBB4B, TUBGCP2, TULP4, TYMP, TYROBP, TYW3, UBE2E2, UBR3, UCP2, UGCG, UNC119, UNC93B1, UNG, UQCC1, UQCRC2, UROS, USP1, UXS1, VAMP5, VAT1, VCAN, VCL, VDR, VKORC1L1, VPS41, VRK1, VSTM2L, VTA1, WARS1, WDHD1, WDR48, WDR54, WHAMM, WNT11, WWC3, XAF1, XCL1, XCL2, XYLT1, YPEL2, YTHDF2, ZBTB24, ZBTB46, ZBTB7A, ZC4H2, ZCCHC17, ZCCHC2, ZCCHC24, ZDHHC14, ZDHHC24, ZEB2, ZFAND6, ZFP36L2, ZHX2, ZMIZ2, ZMYND10, ZNF19, ZNF320, ZNF470, ZNF677, ZNF683, ZNF768, ZNF827, ZNF830, ZNF92, ZNFX1, ZNRF2, ZYG11B, ZYX
